Source: Rummagene, which extracts columns of genes from supplementary tables. Genes are given as human symbols even where the study used another organism, and not in the table's order.

Genes (62): ADGRE1 ALKAL2 ANGPTL4 ANKRD2 ARHGDIB ASF1A AVEN C1orf174 CACNG3 CD247 CD5L CDC50A CEACAM7 CHAC1 CIMIP6 CMPK1 CNP CORO1A CPNE6 CRELD2 CXCL6 DLST ECHDC1 EFNB3 EPS15 EVI5L FAM194C FNDC1 GSX1 GZMH HECA HLA-DQB2 HOXD12 HP KSR2 LRPAP1 LRPPRC MAP4K4 MAT1A MEF2C MMAA MPP7 MRPS30 MYL7 NDUFS7 OSTF1 PHOSPHO1 PTH1R REEP2 REG1A RFTN1 RPS8 SEMA4G SETD2 SLC2A4RG SNN SRI TBX6 TPP2 UBE2E1 WDR82 ZDHHC19
Column: Table_4.xlsx-Hoja_1-Gene_ID
Caption: most important variables in the model were the expression of EMR1 and C2orf73 ( **Supplementary Table 4**)  Variables included in IAC-FL, ordered by decreasing importance  Click here for additional data file

Paper: PMC8784530
